Paper: PMC8167986
Source: Rummagene, which extracts columns of genes from supplementary tables. Genes are given as human symbols even where the study used another organism, and not in the table's order.

Column: 13018_2021_Article_2501.nxml--Primer
Caption: Messenger RNA (mRNA) levels of PPARg, ATGL, LPL, SFRP2, HOXC9, IL-6, and MCP-**1**  Primer sequences used for quantitative real-time polymerase chain reaction (RT-PCR)GAPDHPPARgATGLLPLSfrp2Hoxc9IL-6MCP-1
Genes (5): CCL2, GAPDH, IL6, LPL, PNPLA2
